Paper: PMC11335204
Gene lists read by software from the paper's tables and supplementary files (Rummagene). Names were converted to human gene symbols, whatever the organism studied; row order is not kept.

Column: 18_2024_5323_MOESM3_ESM.xlsx-Table2_R218Q_VS_Cherry_UP-symbol
Genes (476): DSC3, SOWAHD, PPP1R3D, PPFIA4, ICAM1, FGFR1, KCNG1, CLCA2, A4GALT, C1QTNF3, CXCR4, MPPED1, MYH9, MTSS1, DUSP2, ARRDC4, F3, ATP8B4, PMEPA1, ITGAM, EFHD1, ANKRD55, NR4A2, BIRC3, XDH, ADAMTS7, TRIM29, PROCR, DNAH5, SDR42E2, ITGA6, LFNG, RUNDC3B, PPDPFL, SBK1, LRRC8C, ZNF219, CHRD, ILK, SEMA7A, SEPTIN3, DKK3, ADAMTS1, DCX, PON1, COL4A2, THBS1, MAT1A, GALNT6, MMP13, LAPTM5, HEATR9, PLS3, ACAN, HAVCR1, IFI27L2, CCDC136, KRT81, HRH1, FILIP1L, MGAM2, KCNMA1, SLC6A12, PITX1, HOMER3, GPR157, CYP26B1, AADAT, GPC3, FRMD4A, JAG2, CRYBG2, NR4A1, CABLES1, PEAR1, HGFAC, PINLYP, IVL, BORCS6, CTRB2, DAPK2, TMEM158, PCYT1B, VWF, GNAT1, SPHK1, KIF17, BCL2L15, B3GALT5, ANKRD35, CDH15, DEPDC7, FBLIM1, FXYD3, NPTXR, PCDH7, GLIPR1, SLC22A2, EPHA4, CMPK2, TIMP4, FLNA, ADAMTSL4, SRPK3, SACK1A, ANKRD1, PALLD, CHN2, IL17RD, EPAS1, SCN2B, KCNMB1, ZP2, ARHGEF4, FERMT1, PLAC1, CARMIL3, ITGB7, DSCAML1, DLX5, S100A4, SLC34A3, TREML2, DUSP16, PTGS2, SLC8A2, SIDT1, FGF1, COL12A1, SELPLG, NXPH3, ACTA2, RIMBP2, CACNA1C, AXL, CSF2, PLSCR3, TGM2, SERPINE1, TNS4, FSTL3, NR4A3, DUSP26, ENDOU, PLAT, SBSN, ACTB, SCN5A, NPTX2, CLSTN3, FAT2, TRERF1, RAB8A, DNM3, ALOX15B, SEZ6, MX2, MAP7D2, HTR1D, FHL1, UNC5C, ST3GAL1, CCND1, MAB21L4, HIVEP3, PRSS23, CNN2, CHST7, PLAU, TOX2, IL18RAP, ADA, DAPK3, VSIR, SNAP25, SEMA4A, KDR, LGALSL, LRG1, NLRC5, SHANK3, VGF, PDGFB, SLC37A2, IHH, CRTAC1, PRUNE2, KL, CSRP1, LAX1, CYP24A1, HSPB1, ALOXE3, BTK, EPOP, TAS1R2, GP2, TP53INP1, EFNB2, ABCA4, PLB1, RAB7B, GDPD4, MYADM, CEACAM20, EFNA2, BAMBI, SPINK6, B4GALNT3, MYLK, PTAFR, ITGAX, AQP3, GCNT1, DUSP10, PLCH2, CASP12, TACR2, LAMC2, GBP5, CCDC88A, CTBS, GNGT2, LRRK2, ODAPH, ZEB1, INHBA, PRKAR1B, PLEK, GRAP2, DHRS9, SLC43A3, PDLIM4, ICOSLG, DDC, CDH17, ZNF469, BDKRB2, YPEL2, MEST, NREP, MEGF6, SPON2, TNIP3, VCL, CYP2J2, GAPT, PDE2A, DAPK1, SYTL1, NR2F1, CTSE, TSPAN9, COL16A1, PFKFB3, DOCK4, MYL9, LCTL, RALA, PMEL, ADAMTS2, ZNF423, RNF39, IGSF23, H2AC6, STARD10, PROM2, PLEKHA7, DLL4, IRF8, TMPRSS6, BNC1, NIBAN3, JPH2, SDC3, RAB37, FST, GPR87, RIPPLY1, TBXAS1, ITGB6, INPP5D, IRS1, SERTAD4, CDKN1A, RET, DOCK2, HTR4, TNNT3, DSTN, TUB, SLC7A6, CAPN14, CACNG4, MMP14, P2RY11, CXCL17, ALPK2, HAS2, PALD1, CCL2, ABTB2, AFF3, P2RX1, ACTN1, PDK4, STRA6, ZYX, ATP2B4, AXIN2, IFIT2, SIPA1L2, TMEM278, RAP2B, SPSB1, PLK2, TENM1, ARC, EDN2, EEPD1, GDF6, RIN1, TNR, LBH, IQSEC3, AZIN2, PLK5, GHR, NEURL3, CDC42EP2, MMP24, MAPK11, SLC2A9, CRLF1, CCL5, EHD3, DNAH2, DDX60, SH2D1A, ABCA12, CORO2A, POU3F2, ALDH1A3, GALNT16, SCUBE2, HAPLN4, RSAD2, P2RX7, PADI2, SYNM, PER2, CD101, FSTL4, ANKRD6, LOXL3, ADGRF4, PRKAG3, ZCCHC24, CALD1, DRP2, TSPAN5, DNAH17, TAGAP, THPO, CXCL8, PTPRU, COL4A6, TNIK, MDM2, ZDHHC18, SLIT3, ELFN1, TMEM45B, ZPLD1, TIMP3, TUBB3, UNC45B, INKA1, GPR68, PLPPR2, ANGPTL4, SH2D5, NTSR1, BCAR3, BTG2, SPRED3, ACTG1, TRAF5, ZNF704, VDR, TSPAN1, ARHGDIB, SYNPO, IGDCC4, CSF1, FAT4, SRCIN1, EHD2, ECE1, CREB5, SH2D4B, PRMT8, TGFBI, ZNF827, SCN4A, ME3, FGD3, ADCY5, FMO4, PHLDA2, DOK1, COL27A1, NES, PSTPIP1, FSCN1, FLT1, NDNF, SMOC1, FHAD1, DBN1, SLCO3A1, ACTA1, TGFB3, KCNAB2, PRKCG, PDGFRA, PLEKHG1, SMPDL3B, CDSN, SMTN, LIMS2, SULT2B1, EDN1, DPYSL3, ALPL, COL15A1, LRRC43, DHRS2, CFAP107, PTPRE, ACP3, FLVCR2, ITGA5, ABCB1, TLE2, GSG1, COL4A1, ABCB4, FBXW10B, EXO5, SH3KBP1, PDE7B, GLDC, CNFN, CAMK1D, SORCS2, AADACL4, CDC42EP3, THEM5, WNT5B, WNT9A, SLC38A4, SNAI2, BCORL1, SLC4A11, ARHGEF40, ADCYAP1R1, SNAI1, SLC40A1, ESYT3, RHOJ, SPARC, ITGB5, CAPN8, BGN, OLFM4

Column: 18_2024_5323_MOESM3_ESM.xlsx-Table3_R218Q_VS_wt_INF2_UP-symbol
Genes (406): ABCA12, COL4A1, DHRS9, DPEP1, GPR87, ZNF704, TET1, ADCYAP1R1, KL, TIMP4, CMTM8, SPDYA, TSPAN9, PLK2, BNC1, FILIP1L, MYLK, BAMBI, HSD11B2, SNAP25, RNF39, INSYN2A, ALOXE3, EDN1, CARMIL3, SCUBE2, SYN3, CDC42EP2, RALA, GNGT2, SDR42E2, PTGER4, TAGAP, MGAM2, SULT2B1, CCL2, HIVEP3, FSTL4, EFHD1, GDF6, EXO5, JAKMIP1, GRM4, SLIT3, CAMK1D, INHBB, TGM2, CLCA2, C1QTNF3, LBH, SDC3, SERPINE1, IHH, ACTG1, CCDC136, CDKN1A, DUSP10, PTAFR, MEIS2, ITGB7, MX2, CNFN, DNAH2, CACNA1C, ALOX15B, LRRC8C, PTPRU, IGSF23, INPP5D, FLNC, NXPH3, CYP2J2, HAPLN4, OLFM4, TNS4, DAPK1, PPFIA4, CALD1, PLSCR3, AVPR2, BTG2, SRCIN1, SLCO3A1, GALNT16, PTH2R, RAB8A, CAPN8, TMPRSS6, TNIP3, MMP13, VWF, SNAI1, BCAR3, FRMD4A, STARD10, SYNM, CXCL17, LRRC43, GPC4, TMOD1, PDE7B, NR4A1, PDGFRA, INHBA, BTK, KCNMA1, CCDC192, COL4A2, WNT5B, ZNF469, CRYBG2, TREML2, GOLGA7B, CD38, TSPAN5, DNM3, PDZK1, WNT9A, GALNT6, DEPDC7, ADGRD1, TNR, RHOJ, DSCAML1, ITGA5, SEZ6, PLB1, DBN1, SPATA20, ZCCHC24, GHR, SORCS2, CHRD, DCX, CXCL8, ITGB6, MMP9, COL16A1, ESYT3, RIMBP2, SPARC, PLS3, CMPK2, HGFAC, PPP2R2C, SEMA7A, PON1, PROM2, TEAD3, CCL20, TNNT3, ANKRD35, VCL, EFNB2, WNT5A, AXL, SCUBE3, HSPB1, NDNF, LIMS2, SCN2B, ALDH8A1, PSTPIP1, MYO7B, SPON2, SLC46A3, PRSS23, MAB21L3, SPRED3, PDE2A, CCL5, CAPN14, TUBB3, RUNDC3B, CSF1, PCDH7, FADS1, IRF8, CHN2, FRMPD4, ZNF423, SULF1, EFNA2, CACNG4, SEMA4A, SLC8A2, ARHGEF4, HKDC1, ME3, SLC4A11, SMPDL3B, EPHA4, CLIC2, KRT81, ABCB1, NR4A3, INPP5F, PDLIM4, IQSEC3, CTBS, SPSB1, TRERF1, PRKCG, ATP2B4, TSPAN1, BCL2L15, FGF1, SPINK6, GLDC, DNAH5, ANKRD1, PITX1, ZPLD1, EDN2, RAP2B, PLEKHG1, LAPTM5, ARMH4, PLCH2, PTGS2, DRC7, DRP2, ZP2, GDPD4, EHD3, STRA6, ODAPH, VSIR, TMEM278, MYL9, CRLF1, PALD1, UNC45B, IL17RD, SH2D4B, AXIN2, UNC5C, DOCK2, NR2F1, IL13RA2, CD101, IL18RAP, PRKAG3, GPR179, FLNA, PRUNE2, CREBL2, MTSS1, PLPPR2, RAB37, PLEK, ZEB1, FXYD3, CREB5, TBXAS1, ITGAX, SLC6A12, SLC10A6, TENM1, SYNPO, P2RX1, HTR1D, XDH, ABCB4, AFF3, ADA, MAB21L4, FAT2, GBP5, PLAT, SMOC1, FBLIM1, ALPK2, ETV1, SPINK2, DOCK4, ST3GAL1, DAPK2, CEACAM20, SYTL1, GCNT1, ALPL, DUSP16, PPP1R3C, PER2, MEGF6, ADGRF4, SPRY4, GPC3, DSC3, SERTAD4, PROCR, SLCO2B1, CASP12, LRRK2, MYH9, TRIM29, THEM5, TIE1, TMEM158, PALLD, HTR4, ACTA1, PRMT8, SLC22A2, ENDOU, GRAP2, NPTX2, MAP7D2, KIF17, DUSP26, ELFN1, RSAD2, PRPH, COL4A6, CTSE, GP2, TP53INP1, SORD, CDC42EP3, SACK1A, TIMP3, ACTA2, DSTN, PLEKHA7, ADAMTS7, SNAI2, MDM2, MAT1A, NTSR1, CHRDL1, SLC60A1, GSG1, VDR, PPDPFL, CCDC170, DDX60, ACTB, SLC38A4, CRTAC1, ALDH1A3, P2RX7, CNN2, PCYT1B, MMP14, ADM, AZIN2, CCL28, B3GALT5, PINLYP, FHL1, MAPK11, EPAS1, S100A4, F3, ADAMTS2, SIDT1, QPCT, SLC34A3, ACP3, SHANK3, RGS20, LAX1, MMP24, CXCR4, TRPM2, BGN, CEMIP, ICOSLG, YPEL2, IVL, B4GALNT3, CCDC122, CDSN, FBXW10B, BDKRB2, NLRC5, THBS1, NREP, PTPRE, TMEM45B, CSRP1, ILK, ZSCAN31, CDH15, CYP26B1, NPTXR, SH2D5, BCORL1, HRH1, SBK1, AADAT, A4GALT, DYDC1, IGDCC4, AQP3, GAPT, DHRS2, ACTN1, RAB7B, EEPD1, SLC2A9, SBSN, COL27A1, TACR2, RIPPLY1

Column: 18_2024_5323_MOESM3_ESM.xlsx-Table4_R218Q_UP-symbol
Genes (341): B3GALT5, SPRED3, CHN2, EDN2, ACTB, RUNDC3B, ZP2, EPAS1, ACTN1, LRRK2, SEZ6, PPFIA4, DRP2, PRKCG, SYTL1, TNNT3, INHBA, MYL9, PLK2, NLRC5, GLDC, MEGF6, AXIN2, PDGFRA, ALPK2, MYLK, EHD3, RAB37, PLCH2, RSAD2, NXPH3, ST3GAL1, LAPTM5, ITGB6, BAMBI, MAT1A, CSF1, HGFAC, AZIN2, COL4A2, SDC3, RAP2B, NR4A3, CLCA2, NREP, TMEM45B, DNAH5, PSTPIP1, SCUBE2, ILK, MDM2, PLAT, ALDH1A3, ICOSLG, CRLF1, PROM2, AFF3, SNAI1, LIMS2, CCDC136, DBN1, COL16A1, IGSF23, CARMIL3, COL4A1, C1QTNF3, GPR87, ABCB1, GSG1, MAPK11, FAT2, SLC2A9, FSTL4, GALNT6, SIDT1, ANKRD1, HSPB1, PER2, PLEKHG1, PDLIM4, ATP2B4, BNC1, TNIP3, PLEK, F3, SH2D5, LRRC8C, ACP3, NR4A1, SORCS2, FXYD3, GDPD4, KIF17, PALLD, DNM3, COL27A1, RALA, PCYT1B, RHOJ, SACK1A, SLIT3, NPTXR, PTGS2, TBXAS1, GRAP2, GP2, ZNF469, CALD1, GDF6, RIPPLY1, SCN2B, P2RX1, TAGAP, ME3, ARHGEF4, MYH9, GCNT1, BCAR3, DHRS9, HRH1, BGN, CCL2, DHRS2, ZNF704, BCORL1, ALPL, SMOC1, GPC3, DAPK2, SYNM, PTAFR, ODAPH, SLC6A12, NR2F1, PDE7B, ALOX15B, PLB1, P2RX7, NDNF, RAB8A, HIVEP3, NPTX2, EPHA4, ACTA2, TMEM158, SLC8A2, EEPD1, CTBS, SERPINE1, PITX1, CRTAC1, SLCO3A1, PLEKHA7, TNR, OLFM4, DUSP10, PLPPR2, SNAI2, FRMD4A, ACTG1, SPSB1, ALOXE3, DOCK4, PLSCR3, AQP3, TSPAN1, MAP7D2, B4GALNT3, DNAH2, SEMA4A, TNS4, MMP14, EXO5, STARD10, KL, RIMBP2, SH2D4B, IGDCC4, STRA6, CAMK1D, ACTA1, CYP2J2, IQSEC3, RNF39, UNC45B, CEACAM20, IL17RD, MMP24, CTSE, TREML2, VCL, ZNF423, MGAM2, DEPDC7, ADA, PINLYP, HAPLN4, CXCR4, PRKAG3, VDR, NTSR1, IVL, SYNPO, CAPN8, ADAMTS2, PLS3, ABCB4, SLC34A3, HTR1D, IHH, MMP13, DOCK2, EFNA2, DSC3, MTSS1, ZEB1, SLC38A4, SBSN, TACR2, ADGRF4, PTPRE, CHRD, CYP26B1, SLC4A11, GALNT16, XDH, FBXW10B, CRYBG2, CACNA1C, CDC42EP3, TENM1, TMPRSS6, ESYT3, DUSP26, GAPT, EFNB2, SMPDL3B, SDR42E2, AXL, ANKRD35, AADAT, ELFN1, DUSP16, LAX1, PCDH7, EDN1, ABCA12, ADAMTS7, MAB21L4, CNN2, PTPRU, FBLIM1, DSCAML1, SLC22A2, CXCL17, PRUNE2, PALD1, ZPLD1, FGF1, INPP5D, PRSS23, CXCL8, DSTN, BDKRB2, YPEL2, TRERF1, MX2, THEM5, SRCIN1, THBS1, ADCYAP1R1, SERTAD4, RAB7B, CMPK2, PROCR, PRMT8, VSIR, CDSN, COL4A6, SHANK3, ENDOU, TP53INP1, CNFN, TRIM29, UNC5C, ITGAX, TSPAN9, VWF, SULT2B1, LRRC43, IL18RAP, ITGA5, SNAP25, SPON2, CSRP1, ITGB7, TGM2, S100A4, SPINK6, CAPN14, KRT81, PPDPFL, CREB5, SPARC, HTR4, WNT5B, KCNMA1, ZCCHC24, A4GALT, CCL5, LBH, CDC42EP2, EFHD1, FILIP1L, PON1, PDE2A, CASP12, SEMA7A, TMEM278, SBK1, IRF8, GHR, CDKN1A, DCX, BTK, WNT9A, CD101, FHL1, CDH15, BTG2, TIMP3, GNGT2, TUBB3, FLNA, DAPK1, DDX60, TSPAN5, TIMP4, CACNG4, GBP5, BCL2L15

Column: 18_2024_5323_MOESM3_ESM.xlsx-Table5_R218Q_UP_MRTF_p53-MRTF_Esnault_et_al_2014
Genes (638): CCDC85B, CLTC, LEMD3, ZFR, ERC2, EXD2, SERP1, PPP1R12A, SLC33A2, TTLL3, PDHA1, FRMD4A, SEC24D, CBX4, ZNF568, RGL1, MYO1E, EXOC4, F3, PCED1B, SERTAD2, RSU1, CLDN12, GRK5, SNAI2, KHDRBS1, RDM1, CPNE2, COL6A2, KLF9, CAVIN2, CDKN2C, PIK3CB, LIMA1, GTPBP1, DTNA, DSTN, CRIM1, PITPNA, KCTD10, SHB, CAMKK2, DUSP5, SAP18, LPAR4, FAS, ARL4D, SMURF2, MID2, TMEM107, SYN3, HIVEP3, NEDD9, ANXA7, IRF2BP2, FERMT2, SMG1, ATP10A, HDAC4, RNF216, FLNB, ARPC4, SH3BGRL, VGLL3, ROCK2, STAT3, CLTB, MTHFD1, THBS1, MAP3K8, SYDE2, DARS1, CPT2, FOSL2, MSN, MPDU1, CSRP1, MINDY3, PDIA6, STXBP1, PRRX2, TIFA, RUSC2, INPP5A, WDFY1, ADGRL3, HYCC2, COP1, NPAS3, PPIB, ATP23, SLC25A19, BACH1, SUFU, PRKAG2, RBBP4, GPR149, ANO6, ROR2, VIM, MAML2, TXNRD1, CCN2, AHCYL1, PJA2, ATF3, CNN3, ELOVL5, DMXL1, TPM1, CDC42SE2, MAPRE1, ZFAND5, CERS5, TTC28, GALK1, PER2, PPARD, RTN4, GLIPR2, JUNB, SDC2, ANXA1, CEP41, GTPBP3, ZDHHC14, CFL1, SLC2A1, ILK, TMSB4X, ECM1, CUX1, TAGLN, ZYX, CAV1, EIF4H, FOXF2, SERTAD1, CDC7, TRERF1, PHLDA1, PKD1, CCNL2, ACTG1, ITGB3, CHCHD2, GADD45G, GRK6, DAPK3, PCNP, M6PR, TPCN2, FOSL1, PTGS2, RETREG3, ACTN4, CDC42BPA, HTRA1, OGDH, PLK3, PTPN14, TEAD1, VASH2, SLCO3A1, ZEB2, MTMR14, TRIB1, PPP1R12C, SGTB, PRC1, GET1, SMAP2, DCUN1D3, EXOC5, CYFIP1, PIP5K1A, DOT1L, GRN, OPN1SW, CSTF3, ITGA1, CSNK1G2, RUNX2, IGF1R, BCL10, LIMK1, FCHO2, AACS, NUP155, FAM53A, TNC, CAPN2, CORO1C, PCBP2, MAT2A, CAVIN1, RBMS3, NPSR1, CAMK2G, PFKFB3, RNFT1, ANGEL2, USP32, CREB1, MED15, ARF4, SNX6, PLA2G4A, PDCD6IP, TACC2, NFIL3, SYS1, TUBA1C, EREG, SLC10A7, STK38L, TM2D2, GGA3, ITPRIP, SETBP1, TPM4, ITGB1, LBH, ZSWIM6, RAB23, ACTN1, CNST, GASK1B, KLHL28, MAP4K3, FRMD6, FOXP1, FOSB, LEPROTL1, TMEM123, FHL2, NDUFS1, CTDP1, SH3GL3, DDHD1, UBE2Q2, PTGER4, PPP2R3A, KRR1, DYRK1A, SMNDC1, EGR3, RFX7, PLS3, USE1, RHOBTB3, OGT, WWTR1, TTLL11, ZC3H12A, CHEK2, PKP2, ZBTB11, LOX, FKBP10, FAT4, H3-3B, STX11, VAV3, ETS2, PALLD, SGCD, ACTR3, SLC10A6, ELK4, RRBP1, TGOLN2, ATXN1, TEC, BTG2, KLF13, ACTB, ACTA2, NTAQ1, HIF1A, EGFR, ITPRID2, ZFC3H1, PRG4, LYRM1, PRIM2, ANKRD1, ATP8B4, LSM11, ZSWIM7, BABAM2, B4GALT1, RBBP7, GFOD1, SDC4, BCAR1, RAB11FIP3, HPS4, GRB14, MAP2K4, PCF11, WIPF1, NPPB, TNK2, VASP, BRWD1, MYL9, TMED9, DUSP1, MAPK1, RAP1B, UBC, FHL3, ZSWIM4, COL12A1, FGD3, ARHGAP23, DYNLT2B, PELI1, MOB3A, MAPK14, TNK1, QPCTL, CTTNBP2NL, USP24, PALM2AKAP2, SENP3, CNOT3, CEP95, MAP3K15, TMTC3, SORBS1, ERRFI1, RASSF2, TNS3, BRI3BP, CNN2, GPR176, FYN, TPM2, SLC7A1, TM4SF1, GHRL, PREPL, DTX1, PNMA1, COL5A1, KCTD5, KMT2C, SYNPO2, BOK, CFL2, GNPDA1, ST7, MAFK, SIRAL2, EPHA1, PRKAA1, DNAJB4, MAST4, SOX6, BACH2, FARP2, VPS33B, KCNK7, RND3, SEPHS1, NRBP1, SRFBP1, DESI1, KANK1, GCNT2, TLNRD1, PPP3CB, ARID5B, RALY, MRPS17, FLNA, GRB2, WEE1, RHOB, OAT, CERS6, MYBL1, ETF1, MYADM, ATP6V0A1, ARL10, SAMD4B, TLE4, ELL, TPST2, TMEM47, TATDN2, LPP, FAT1, STARD13, LATS2, NLGN2, LASP1, TOGARAM1, TRAP1, F2R, ITGAV, ARC, BLTP3B, PDPK1, SIDT2, MAP3K11, MYO1C, POGLUT3, USP37, MRPL51, ARPC2, STAMBPL1, UNC45A, TLN1, CALU, OTUD4, SNX33, RELB, GATAD2A, PLRG1, LY75, DENND2B, SGMS1, KIF5B, DUSP6, ITGA5, EP400, TJP2, CAPZB, RANBP2, TSC22D2, MXRA8, ARPC5, ARIH1, PPM1H, YWHAZ, NPAS4, PAWR, PLPP1, JRK, SERPINE1, SINHCAF, MICAL2, UTRN, JUN, YKT6, ZMAT1, EEF1B2, ROR1, EIF2S2, AIG1, ERI2, BAG2, ALPK1, TMPO, GPSM2, AURKA, EHMT2, PDLIM7, RAI14, DENND4B, SCYL2, CIRBP, MRPS7, S1PR3, MED21, ZC3HC1, MAN2A2, TGFB1I1, PER1, SRC, COBLL1, ELOC, FLVCR1, SGK1, KLF7, UBALD1, ENC1, UGP2, ZBTB20, PIP5K1C, UBR4, PLEKHG2, ACVR1, GAB2, WDR1, AKAP1, CDK17, USP2, FLRT2, SLBP, GSPT1, SLC3A1, SH3GL1, BCL2, SPECC1, RAB21, UBE4A, CBL, SNX18, TFB2M, TGFBR3, MSRB3, DMWD, EHBP1L1, PLEKHO2, EHD1, MORC4, MAPKBP1, HACD1, NBN, GBF1, RPA1, AFTPH, ERC1, UBFD1, MMP9, NR4A1, DNM3, GLIPR1, MRGPRF, HES7, GLRX, OXSR1, ABCE1, SLMAP, TRIM16, ACTR10, DSCAM, BIRC6, RLF, RAB11FIP2, RNF34, TCF20, PARP8, CCN1, MYL12B, SLC6A9, MAP2K3, RHEB, MGA, CTPS2, FSCN1, GPR153, NOCT, FEZ1, YIPF1, EIF4A3, CTNND1, MYBL2, ITPR1, TNRC18, KLF16, YAF2, TIMP3, RNF19A, REV3L, ARHGAP29, PDE4DIP, PICALM, SCYL1, RASA4, SYNGR2, HSD17B7, MEAF6, AGPAT4, GMDS, MBNL1, LIMS1, MYH9, CDC42EP3, STK40, PRRX1, HSD17B12, TES, SAMD4A, GUSB, USP4, UBE2W, RNF11, RLIM, LMNA, CDC26, COL8A1, SFXN3, PLAU, DDAH2, TRAF5, FAM3C, YWHAG, IPO7, TRAF3IP2, QSOX1, ANXA5, TRIO, PLA2R1, ACTR1A, ADORA2B, PCGF5, TMEM183A, CREBBP, ELL2, EFEMP2, IER5, GDAP2, CTPS1, GPAM, IGFBP7, ATF7IP, ADAM9, CRK, PRKAB2, VCL, ZFAND3, SEMA3A, KLHDC8A, PLEKHB2, FAF1, CHST11, KLF6, SRF, ZFP36, ESYT2, AFF1, OXCT1, COL5A2, NEDD4L, PRKD1, ZZZ3, EML4, ARL6IP5, PDLIM5, ACSL4, SRGAP2, TUBB

Column: 18_2024_5323_MOESM3_ESM.xlsx-Table5_R218Q_UP_MRTF_p53-p53_Fischer_2017
Genes (689): IRF5, DOCK8, CYFIP2, APOBEC3D, GAMT, PHPT1, SPRY1, ALOX5, SOCS4, SETD1A, CD82, SDC1, ROM1, AK1, AKR1B10, CTSH, PPM1D, EDA2R, ATF3, BANP, BTG3, SPANXC, TLR3, EML2, ANKUB1, CFAP144, AIFM2, ISCU, ARG2, ITGAM, IP6K3, SPATA18, HIPK3, CALD1, TNFRSF10A, ITPKC, GALNT5, SESN2, C9orf50, LRP1, TP53I11, ANKRA2, ITGA3, EPM2AIP1, IL7, GDF15, ZNF423, TMEM200A, BMAL1, REV3L, GCC2, CPE, CPSF4, PTPRU, UBR5, KCNQ1, DNAJB2, TEPSIN, FOS, AMOTL1, KCNN4, KIAA1217, POU3F1, AGBL5, TUBB6, ZNF654, IL4R, METTL8, PCDH7, ADRB2, ZNF561, CDH8, TRIM5, KSR1, DRAXIN, ZFP90, KRTAP19-1, IKBIP, S100A2, TSPAN10, SEC22A, CSF1, TSNARE1, PML, TRPV3, P2RY2, LIMA1, RHOD, ARVCF, PGF, TNS4, GLS2, P3H2, DRAM1, TAP1, SERTAD1, VWCE, MET, HAPLN3, BBC3, POLR2H, SERPINB5, NFKBIA, PTCHD4, ZNF385A, PRKCI, EPS8L2, CEP85L, RBL2, SCN3B, PPM1J, DKK1, TXNIP, CYP4F3, ASPA, JMJD7, ADIRF, ZNF488, MUC2, PI4KB, PRODH, USP15, ABCA12, RABGGTA, GNPDA1, PLK3, ZC3HAV1, PRKAB2, ICAM4, LDLRAD1, BLOC1S2, TEP1, CTNNBIP1, DUSP5, FAXDC2, SFN, IER5, PCBP4, APC, CASP6, GBE1, DHRS7, GIT1, FCRLA, IGFBP7, LCE1C, PIDD1, DHRS3, PLAGL1, BAX, STARD5, BLCAP, MFAP3L, ARTN, SNX2, ADGRG1, VDR, HRCT1, AVPI1, CLP1, SERPINE1, AMZ2, TCEA3, TP53, AK3, APOBEC3H, DAB2IP, MIMS2, BHLHE40, RGS16, JAG1, KANK3, BID, ATG4A, ARNT2, CROT, CYP2S1, TP53I3, TEAD3, MRAS, TRIM8, NTRK2, CYP21A2, MAPRE3, LMNA, NINJ1, ANKRD1, HLA-C, TMEM40, ABCA1, STK17A, NADSYN1, PXYLP1, LPXN, ARAP1, SESN1, KIAA0513, RHBDF2, OSBPL3, GRN, ABCB6, SCIN, MLF2, PMEPA1, SLC9A1, ENPP2, TRAK1, CGB7, PSTPIP2, CDH10, CITED2, SLC38A3, GRHL3, CFAP92, RND3, ATOSA, DDIT4, PGAP1, TMEM68, RALGAPB, PRKX, C3orf52, AKAP10, HES6, NEFL, SYTL2, MARK4, MYORG, EI24, NAV3, RALGDS, LCE1B, CHST14, CMTM4, SLC44A5, EDEM1, CLCA2, EPHB4, RNF13, LRATD2, SLC30A1, SIKE1, RETSAT, NFYC, BCL6, TEX9, TRIM22, RGL1, CRISPLD2, PROM2, CAV1, KCTD1, TGFBRAP1, PTGES, TRIP6, ZFYVE1, SGK1, LCE1A, SUGCT, TNFRSF10C, LIMK2, DPYSL4, INPP1, TSPAN1, RALGPS1, PRKCD, RNF19B, MYPN, CCDC90B, PHLDA3, TGFA, DTWD1, C10orf88, RPTN, WNT4, ZBTB5, PMAIP1, GADD45A, AKAP9, CSPG4, ISYNA1, RRAD, TET2, SULF2, CA12, ZNF79, ACTG2, RNF144B, STX1B, FRMD4A, ZNF440, KRT8, ARRB1, MAPKBP1, OSR2, BCL2L1, CAPN2, SLC46A1, PRAP1, SPSB1, CCNK, LCE1E, CLDN1, YPEL5, TCP11L1, RGMA, IRF2BPL, ARL14, SRA1, E2F7, NDRG4, FITM2, SUSD6, ACAD11, FMO4, TMA7, TBC1D22B, ACER2, PLEKHF1, PERP, MRPL49, PARD6B, RHOC, COL4A1, TCAIM, RBM14, SYNC, PCNA, CDC42BPG, PLCXD2, SMAD3, EBI3, CES2, XPC, RBPMS2, TNFRSF10D, PTP4A1, FBXO22, ACHE, HLA-B, GPR155, HAGH, SUPT7L, PTPRE, DGKA, MERTK, CATSPERG, ZNF37A, CORO2B, DEPP1, ARHGEF3, PLCL2, GCH1, COQ8A, TSGA10, DCP1B, SLC25A16, SIRPA, PANK1, APOD, ICOSLG, HERC5, SLC48A1, IKBKB, BORCS7, RPS27L, FAS, RABL2A, EPPK1, TENT5A, MR1, SAC3D1, APAF1, THSD1, CCDC51, TMTC3, NECTIN1, LACC1, GOLGB1, FCHO2, PAG1, HTT, TLCD1, PADI3, LAPTM5, NKAIN4, SKI, PRDM1, TRIM32, DCLK1, RFTN1, SP110, TNFRSF10B, EDN2, ICAM1, CHST3, PLTP, LAMA3, TNFAIP8, DUSP7, LRRC28, CLTRN, KLHDC7A, LIF, ALDH3A1, TUFT1, PPP1R15A, STK11, NHLH2, RELB, COL9A3, CPEB4, GPC1, CRIP2, PGPEP1, TMEM63B, ACOT7, MCC, EPHA2, BBS2, PLLP, AEN, PTAFR, BTG2, GPX3, GASK1B, PLEKHG1, ORAI3, ZNF195, CCNG1, FCHSD2, MAST4, TRIM35, KLHL12, ABTB2, FBXO32, FUCA1, ASTN2, TRANK1, IRF6, PLK2, BMP7, PDK4, YBX3, RNASE7, PI4K2A, SNN, DUSP14, EFNB1, FBN2, GNAI1, TIGAR, TM7SF3, DGKZ, SIK1, PADI6, ANXA4, NOTCH1, HHAT, AMTN, INKA2, ITGA2, TSKU, DDB2, AQP3, TBK1, ERAP1, KPLCE, IVL, PPP4R3A, PTEN, PADI4, WDFY2, SLC12A4, VSIR, STXBP3, GPX1, GDF9, NUAK1, CYP3A7, NTPCR, FHL2, DAPK1, HES2, INPP5D, PLXNB2, ALDH1A3, GSN, FADS1, MYOF, ARHGAP30, FBXW7, ZNF30, CDC42EP3, ENC1, FCMR, SYK, TRAF4, CEL, SCRIB, ZNF219, SYTL1, HES1, GREB1, DNAJC18, ASCC3, CDKN1A, ATXN3, CERS5, ZSCAN4, SIDT2, PRKAB1, OSBP2, ESRRB, ABHD4, BTBD10, TMEM8B, PALM2AKAP2, MICALL1, DYRK3, RGS12, DNAH3, SCN4B, RCHY1, MDM2, MYO6, ACTA1, PARD6G, TRIM38, TMEM243, MAMDC4, SLC35D1, FAM13C, STEAP3, PDLIM1, FRMPD2, TSLIG3C, MGME1, IL1B, USP31, TSC2, SEMA3B, COL7A1, GPR87, GARNL3, PDE4C, KDM4B, RPS19, AXDND1, CST5, CSNK1G1, IGDCC4, ZMAT3, KRT80, COL17A1, YPEL3, RAP2B, INSYN2A, ZNF337, TIMM21, POLH, PHACTR3, KRT15, VCAN, DNAI3, SEMA3F, CPEB2, PSG6, TP73, CYRIA, TSPAN11, PPFIBP1, UQCC1, NUPR1, LRPAP1, APOBEC3C, CMBL, PPP1R3C, RNF185, UBASH3B, FST, SUSD2, RBM41, CAVIN2, SCN2A, GPRC5A, PMS2, ADA, NHERF1, EPN3, TP53INP1, NCF2, FRMD8, OGFRL1, RASSF5, SDC4, LFNG, TRIML2, SIAE, PAQR7, MYBPHL, GAS6, CEP68, CCNG2, UTP3, HRAS, SLC25A45, TLR6, DUSP11, SLAMF7, FLRT2, UNC5B, TAB3, RAD51C, DDR1, MFGE8, RGS20, COX14, PODXL, DERA, RBM38, EID2B, MAP6D1, MON2, FGF1, MYLK, COBLL1, CFLAR, SLC4A11, HSD17B3, HSPA4L, DSC3, RASAL1, STAT3, NECTIN4, ACTA2, TMEM229B, PBLD, PDLIM4, NDUFAF8, TLCD4, DQX1, DNAJC21, AXL, AHNAK2, KITLG, TRIAP1, PLXNB1, CTHRC1, RIPK4, DENND2D, ETV7, NLRP1, NOPCHAP1, NYNRIN, MAP3K12, PANK2, CYSRT1, ABTB3, ARID3A, SLC52A1, STX6, MMP2, LPIN1, FOSL1, TMEM52, ACYP2, MGRN1, FDXR, NT5M, ARHGAP42, RRM2B, RAB37, TBC1D2, SMAD5, PCLO, TMEM131, TMBIM1, ARC, CDIP1, BTG1, PALMD, CCS, LYNX1, TGS1, TGFBI, MKNK2, ADORA2B, RIN1

Column: 18_2024_5323_MOESM3_ESM.xlsx-Table5_R218Q_UP_MRTF_p53-R218Q_UP_MRTF_UP
Genes (32): THBS1, VCL, FRMD4A, ILK, TRERF1, CDC42EP3, ACTA2, ACTB, DNM3, CNN2, MYH9, SLCO3A1, PALLD, BTG2, PTGS2, HIVEP3, F3, LBH, ITGA5, MYL9, FLNA, SERPINE1, TIMP3, DSTN, PER2, ACTN1, NR4A1, ANKRD1, PLS3, ACTG1, CSRP1, SNAI2

Column: 18_2024_5323_MOESM3_ESM.xlsx-Table5_R218Q_UP_MRTF_p53-R218Q_UP_p53_UP
Genes (47): PTPRE, PTPRU, LAPTM5, ADA, ACTA2, PDLIM4, CSF1, ICOSLG, SERPINE1, COL4A1, PCDH7, PLK2, ANKRD1, PLEKHG1, FRMD4A, SYTL1, GPR87, IVL, MYLK, EDN2, PTAFR, TP53INP1, AXL, BTG2, RAB37, CALD1, RAP2B, SLC4A11, FGF1, CDKN1A, DSC3, CLCA2, DAPK1, INPP5D, MDM2, AQP3, ZNF423, SPSB1, VDR, PROM2, TNS4, IGDCC4, TSPAN1, ALDH1A3, ABCA12, ACTA1, CDC42EP3

Column: 18_2024_5323_MOESM3_ESM.xlsx-Table5_R218Q_UP_MRTF_p53-R218Q_UP_MRTF_p53_UP
Genes (6): SERPINE1, FRMD4A, BTG2, CDC42EP3, ANKRD1, ACTA2

Column: 18_2024_5323_MOESM3_ESM.xlsx-Tabla6_R218Q_VS_CHERRY_DOWN-symbol
Genes (37): VLDLR, FAM107A, STC2, MIOX, CGNL1, TRIM50, KRABD2, SLC6A9, BATF, ADM2, PSAT1, SLC7A11, SLC17A8, RAB39B, STARD9, PCK2, KCTD16, ZFAND4, CDC6, MAP6, G0S2, PLAAT3, KIF1A, MATN3, PPP1R1B, SLC22A11, GJB2, TTC39B, BHLHA15, CSF3R, ETV5, GPT2, TRIB3, DDR2, ADD2, PTGR1, FGF21

Column: 18_2024_5323_MOESM3_ESM.xlsx-Table7_R218Q_VS_wt_INF2_DOWN-symbol
Genes (23): FGF21, PODXL2, TRIB3, SLC7A11, TTC39B, BHLHA15, ADD2, PPP1R1B, DDR2, SLC6A9, BATF, CSF3R, VLDLR, STC2, MATN3, GPT2, FAM107A, G0S2, KIF1A, SLC22A11, GJB2, PSAT1, CGNL1

Column: 18_2024_5323_MOESM3_ESM.xlsx-Table8_R218Q_DOWN-symbol
Genes (22): VLDLR, FGF21, PSAT1, FAM107A, KIF1A, SLC7A11, DDR2, BATF, TTC39B, TRIB3, ADD2, STC2, CSF3R, CGNL1, SLC22A11, GJB2, BHLHA15, SLC6A9, MATN3, GPT2, PPP1R1B, G0S2
